Paper: PMC7927887 (part 1 of 2)
Source: Rummagene, which extracts columns of genes from supplementary tables. Genes are given as human symbols even where the study used another organism, and not in the table's order.

Column: 2019_235424_BAUER_SUPPL_TABLES.xlsx-T1_JunctionSeq_AS-Unnamed_2
Genes (265): AUH, PIGT, RPS6KB2, TAB3, CYTH1, UQCC1, SLC36A4, TIMM8B, ECHDC2, SEPTIN6, SESN1, ULK3, ABR, HAX1, YARS1, AKNA, GABPA, CREBZF, TMEM214, RPL31, CCNL2, APLP2, ABHD18, GBA2, FHIT, MAN2A2, ITPRID2, DST, EXOSC10, KTN1, RTKN, MICOS13, POLG, RBM4B, HLA-F, NRDC, OXA1L, SLC67A2, SYNE1, CPSF1, TUBGCP6, CAPRIN2, GUK1, SNRNP70, SLC17A9, SYTL1, GPAT4, ST3GAL1, TAGLN, ACTL6A, FBXW5, PSME3IP1, SPAG16, SLC50A1, SRRM2, MX2, NAF1, MBOAT7, SIRPA, TTC3, AMD1, SLC66A3, ATXN2L, FMNL1, IFI44L, HNRNPH3, NECAB3, PABPC4, SNRPC, METTL5, MECP2, U2AF2, TMEM120B, ZNF428, NDUFV1, PHF20L1, BRD4, CNOT2, IRAG2, SH3BP2, ODR4, BDH1, GTF2IRD2B, RNF7, SHOC2, TMEM52B, DVL2, SUGP1, MYEOV, MAP7D1, UBXN4, ZDHHC16, KDM2B, JMJD4, RTN3, WASHC4, ATRX, FKBP14, EI24, CAMTA2, GANAB, TXNDC11, CTDSP1, CARMIL2, VPS35, CC2D1A, LRRC34, SERBP1, GALNT14, ATAD1, GARNL3, SH3D19, ORAI2, CCDC85C, WDR19, BAZ2A, ABTB1, BCL2L1, MTSS1, THG1L, PRPF3, UBA7, SYNE2, PTDSS2, HSPA9, UBQLN1, SHKBP1, PRKD2, HINT2, LRSAM1, PLXNC1, HSPBAP1, CCDC22, FEZ2, YAF2, USP8, OGA, OGG1, PPIE, TINF2, CD2BP2, SIRAL2, ENOSF1, EIF3H, PEAK1, SLC20A1, TMEM8B, DPP7, BAG6, DLST, TAF5, AGBL3, PKHD1L1, MEI1, AKAP8L, CRBN, ATP5MK, TMEM14C, KCNK6, RPS7, SPRED2, CLASP2, DPEP1, ICA1, CLK3, IZUMO4, ZBED5, PALLD, FAM111A, CHTF18, TMEM41B, MAP2K7, C2orf68, RNF115, ABCC5, CCDC32, MACF1, PHGDH, TMX3, MZB1, PIGF, DHX38, VARS1, GLS, TCEANC2, TAP1, SULT1A1, IKBKG, TMEM39A, PML, STK38L, SET, METTL8, ZNF561, ATP5F1B, GPR108, RDX, ZBTB38, FOXRED1, KXD1, HSPH1, DRG2, DYNLL1, APPL2, MPC1, FYRD1, RECQL, FRAT1, TPP2, TCEA2, KLF2, GOLIM4, TYW1, RBM23, IP6K2, LONP2, NONO, ATP2A3, RPP30, SKIC2, USP24, PPP3CC, CCDC88B, TLE1, PPIA, MBD6, ZNF76, CDH23, UVSSA, LOC102724594, SLC8A3, KARS1, CXCL8, ZNF341, SP140L, NUDCD3, NFYC, FAM13A, C2orf92, GAB1, ZFP62, DUSP22, GSAP, SPIRE2, MFN1, MID1IP1, ATG13, RIDA, ERGIC3, CHM, CLPTM1L, NEMF, NASP, S100PBP, ANO6, ZRANB2, RPRD1A, MALT1, ODF2L, WDR64, PGM3, ZNF880, TM2D1, FDPS, TMC8

Column: 2019_235424_BAUER_SUPPL_TABLES.xlsx-T2_DEXSeq_AS-Unnamed_1; 2019_235424_BAUER_SUPPL_TABLES.xlsx-T2_DEXSeq_AS-Unnamed_2
Genes (205): PSME3IP1, PFDN5, ASAH1, GORASP1, EI24, PTPRE, LRSAM1, PEAK1, OXA1L, SP140L, PRDX5, BRD4, MAP3K6, RPL31, PRDM15, HSPBAP1, SIRPA, ST3GAL1, USP22, G6PD, TXNDC17, ZNF428, MID1IP1, NUDCD3, MED15, MECP2, ABCC5, EIF3H, FEZ2, USP5, SHOC2, TAB3, CTDSP1, RTKN, SUGP1, TAF5, CHTF18, PDS5A, SLF1, RNF7, DXO, TMC8, WDR59, PHGDH, DYNLL1, RASA1, MAN2C1, ACTL6A, PLXNC1, GALNT14, SCO1, RBM4B, SHCBP1, NEB, CLASP2, SIRAL2, WDR11, U2AF2, CD2BP2, MAN2A2, SPAG16, ZNF550, FHIT, SYTL1, DDR1, SEPTIN6, OGG1, SKIC2, ENOSF1, COBLL1, MAP7D1, ZBTB38, STRN3, FKBP14, FERRY3, CYTH1, GSAP, CAPRIN2, MTRFR, CXCL8, RPP30, STARD7, TUBGCP6, SLA, PHF12, FOXRED1, ZNG1E, FHL1, METTL8, CSAD, FAM13A, USP24, SET, TMEM14C, NAT9, BDH1, MCAM, MX2, TTC3, SFT2D1, APPL2, ERGIC3, MZB1, NEDD9, MYEOV, GOLIM4, TWF1, SNX11, AGO1, ATP5MK, NEMF, SPRED2, PPIE, TSC22D2, S100PBP, NAF1, ATAD1, TNRC6A, ZNF341, NFYC, ARID1A, MBOAT7, FBXW5, DRG2, NECAB3, RDX, ODR4, CHM, WDR19, SULT1A1, NRSN2, VPS35, TMEM214, TAMM41, DAZAP2, FBXO38, AKNA, ABTB1, MYL12A, KARS1, PIGT, NASP, P3H2, FAM111A, CC2D1A, ZNF250, UQCC1, C2orf92, NECTIN1, ECHDC2, THG1L, PABPC4, OGA, ATRX, PTDSS2, RECQL, NOL10, HERC2, RNH1, ITFG2, NDUFS4, ATP10B, CPTP, SH3BP2, CPSF1, ICA1, BCL2L1, SLC20A1, EXOSC10, CCNL2, TMEM120B, DMAC2, CRBN, TIMM8B, TMEM41A, SPIRE2, SERBP1, SLC38A5, HLA-F, HNRNPH3, IRF3, PTPRC, CLK3, DNAJB9, ZNF561, TCEANC2, NRIP2, MKRN1, IP6K2, GUK1, GAB1, NSMAF, SESN1, BAZ2A, LONP2, TMCC1, SETD5, GSE1, TMX3, PALLD, PLOD1, SLC8A3, PPIA, HINT2, CFL2

Column: 2019_235424_BAUER_SUPPL_TABLES.xlsx-T3_SUPPA2_AS-SuppTable_8_Differential_splicing_analysis_using_SUPPA2_List_of_differentially_spliced_genes_found_to_be_significantly_at_a_p-value_05
Genes (370): RBM4, GGA3, GCDH, PCMTD1, NDUFA13, STK25, UQCC1, MRPL23, INPP5K, CAPN1, DDHD1, OXA1L, HNRNPC, SURF4, B4GALT4, HSPD1, MTHFD1L, SELENOP, TMEM205, YY1AP1, NPC2, MCFD2, TMEM214, ZNF706, PSMD9, KIAA0930, SULT1A1, FTH1, OCIAD1, LIN54, TPRKB, KYAT1, RPL17, SLC7A7, C1QBP, MDK, ANKHD1, PLA2G15, CDKN1A, ATP5F1B, CXXC5, TMEM14C, TPT1, SLX1B, RPRD1A, FXYD5, DCAF8, PABPC4, FBL, SLC35H1, CAP1, GRINA, WNT5B, CLK1, ILF3, TEX264, ATP2C1, MTERF2, STARD3, RAN, SLC16A3, LDHA, NGLY1, BRD9, MOGS, EIF5A, RPS2, S100A8, TPM3, SHMT2, RAP1B, RPS15A, TUFM, VPS51, UBB, NR4A1, SESN1, PTPN6, RAB5IF, AKT2, MACROH2A1, DDX39B, TUBA4A, GLB1, PRDM1, MIB2, IFITM2, FKBP11, ATOSA, PPA2, TCF25, GUK1, RPUSD4, CCL4L2, HNRNPL, RPP21, PSME3IP1, MPV17, GMFG, STUB1, SF1, ACADVL, MORF4L2, FCGRT, SEPTIN8, PYCR1, ZFAND6, RPL10, UBAP2L, ZNF331, HNRNPA1, RNPS1, MCM5, BUD23, MAN2C1, MKRN1, MIF4GD, H3-3B, CCT5, ARL6IP4, SLC2A11, HSP90AA1, CAST, RHOH, ERAP1, ARHGDIB, RRM2B, RPS19, DPP3, PPAN, HERPUD1, VPS29, VAV1, ACLY, UFD1, TRMT1, POLR2E, MAP2K2, SLC3A2, UBE2D3, TECR, SPTAN1, CTSA, UBA52, PTOV1, HMGN1, NFE2L2, MYC, TBL2, RNF126, GNAS, PSME2, KCNN3, CCPG1, CFL2, TNIP1, INTS11, RPL23, ACTR3, APEX1, MICOS10, ELP3, CREB3L2, IST1, C9orf78, GATAD2A, CHSY1, EML2, CALM3, IRF5, RSRP1, RNF167, ARL1, TMEM126A, RBM39, RPS3A, APOBEC3G, EBP, PRKAR1A, MORF4L1, SDHB, ASAH1, SP3, LITAF, ZNF615, FNBP4, MED16, PLD3, ESRRA, RNASEK, CAPNS1, TMBIM6, EIF3B, NOP53, CEPT1, RPL13, ATP5F1A, HNRNPK, APBB3, SPSB3, VEGFB, TSPAN3, RACK1, RPL3, PLPP5, FDPS, COPZ1, MATR3, FNTA, DDX5, STT3A, HOMER3, EWSR1, DGKZ, ODC1, DNAJC14, PSMG2, HSH2D, CCNL1, SRI, HSPA8, RPL31, GTF2A2, EIF3H, YWHAZ, IRF3, CCND3, MEF2C, ALG1, ST6GALNAC6, IP6K2, OARD1, NFE2L1, CCNL2, ABCA7, UQCC6, CIZ1, LDHB, ZDHHC16, TMUB1, IFRD1, PABPC1, GLT8D1, PDCD6IP, PDCD2, HDLBP, EIF3C, ZFAND1, ACTB, RPS3, BSG, VOPP1, HAGH, BRD2, FKBP2, TOR1AIP1, C1R, SNRPN, COX5A, MZB1, PRMT1, NACA, SLC38A2, KPNB1, COMMD3, CANX, CCDC91, IZUMO4, TLE5, EIF4G1, XBP1, ASB8, TNFAIP8, NPIPA9, EIF5, SLC17A9, DYNLL1, ALDOA, NSRP1, CBFA2T3, INTS10, TSTD1, MIX23, AP2S1, BZW1, TARDBP, ADORA2A, DPAGT1, RPL4, LSM2, PSMA6, ARK2N, TCEAL4, CELF2, ZNF655, USP7, CPT2, LEPROT, AMZ2, ACTG1, HMG20B, OST4, ACTN4, MZT2B, GPS1, CNDP2, SARAF, PNKP, PTK2B, ARPC4, ULK3, EIF4G2, ZBTB38, SCPEP1, POLR2I, MYL12A, ATP5F1D, TRAPPC12, M6PR, WDR1, SELENOT, RNF10, IRF4, RCN1, ZBED5, RPL18, MAPKAPK3, HAX1, HSD17B4, STARD10, BTN2A1, REXO2, USP22, EEF1A1, PRR13, MYD88, SCAMP2, STIP1, COX7A2, CCT7, HMCES, SEPTIN6, CFAP410, OXLD1, TMEM59, CYSTM1, NPIPA1, MECP2, ATP6V0D1, BAG6, ADA2, STRIP1, SMARCA2, XAF1, RPL21, NEDD4, BNIP2, CTDNEP1, RNF166, NRDC, HBS1L, NDUFS7, CITED2, EEF1D, LOC102724594, PRDM15, COASY, P4HB, CD63, SDHD

Column: 2019_235424_BAUER_SUPPL_TABLES.xlsx-T3_SUPPA2_AS-Unnamed_1
Genes (370): ATP5F1A, EEF1A1, CCDC91, GCDH, CCND3, SEPTIN6, PPAN, TLE5, NDUFS7, ACTB, REXO2, FXYD5, MORF4L2, MTHFD1L, LDHA, COPZ1, MKRN1, CALM3, ASB8, MRPL23, SULT1A1, NACA, HERPUD1, TCF25, TARDBP, RPS19, ZFAND1, PCMTD1, RNPS1, SLC17A9, ST6GALNAC6, TCEAL4, GLB1, ASAH1, MAN2C1, VEGFB, FNBP4, UQCC1, LEPROT, CAPN1, PYCR1, GPS1, ACADVL, TNFAIP8, COX7A2, MPV17, MYC, EIF4G1, HMGN1, RSRP1, TUBA4A, TOR1AIP1, ZNF615, ALDOA, FCGRT, PLA2G15, APBB3, PABPC1, MZB1, YWHAZ, SPTAN1, SLC7A7, ZFAND6, PSMD9, OST4, HSH2D, USP22, CTDNEP1, LSM2, IFRD1, COMMD3, HBS1L, RCN1, PRKAR1A, YY1AP1, RRM2B, SNRPN, PSME2, UBB, CHSY1, CCT7, IP6K2, SLC16A3, IRF4, POLR2I, CLK1, HAGH, HNRNPK, ARL6IP4, SMARCA2, DDHD1, HAX1, STARD10, LOC102724594, WNT5B, UBE2D3, PSME3IP1, ATP2C1, BTN2A1, NSRP1, HOMER3, FBL, C9orf78, RPL18, POLR2E, TEX264, SELENOT, CFL2, HNRNPA1, ZBTB38, RPL23, KIAA0930, ZNF706, PLPP5, PLD3, CITED2, XAF1, TUFM, RPL17, PRDM1, ACTR3, MICOS10, HSPA8, EML2, EIF3C, MORF4L1, RHOH, ARPC4, PRMT1, ABCA7, RPL31, C1QBP, TMEM205, NFE2L2, TMUB1, SOD2, BSG, SF1, CYSTM1, RBM4, TPT1, MIF4GD, RPRD1A, EEF1D, ILF3, HSPD1, ZBED5, OXLD1, RBM39, P4HB, CAP1, MED16, RPL3, HNRNPC, INTS11, MCFD2, ERAP1, SDHB, INTS10, CREB3L2, EIF5, CCT5, CIZ1, RPL13, M6PR, AP2S1, VPS29, CNDP2, SCPEP1, OXA1L, ARHGDIB, NR4A1, MZT2B, KPNB1, COX5A, BAG6, TPRKB, DCAF8, IFITM2, MATR3, MIB2, ULK3, GRINA, SLX1B, CAST, CCNL1, RACK1, GNAS, AMZ2, RPL4, RAB5IF, KCNN3, GGA3, NRDC, CFAP410, TRMT1, RNASEK, IZUMO4, RPS15A, SCAMP2, RNF167, NFE2L1, DPAGT1, CCL4L2, NEDD4, S100A8, MYL12A, OCIAD1, ZNF331, ATP5F1D, ATOSA, SRI, SEPTIN8, RPL10, VOPP1, BRD2, PDCD2, RNF126, CCPG1, GMFG, CANX, CDKN1A, STIP1, MOGS, GTF2A2, RNF10, SLC35H1, ARL1, SLC3A2, PSMG2, MECP2, XBP1, PTK2B, STUB1, CXXC5, PRDM15, HMCES, RPUSD4, PABPC4, HMG20B, STRIP1, ADORA2A, APOBEC3G, PTPN6, ADA2, DNAJC14, CELF2, MACROH2A1, LIN54, PDCD6IP, RPL21, TRAPPC12, TMEM59, SP3, PNKP, SPSB3, RAN, ATP6V0D1, ALG1, TMEM214, FKBP11, KYAT1, APEX1, SESN1, GATAD2A, INPP5K, TSPAN3, ZNF655, PTOV1, SDHD, HDLBP, DDX39B, LITAF, COASY, NGLY1, ANKHD1, GLT8D1, MEF2C, EIF3H, CBFA2T3, USP7, CCNL2, TMEM126A, CEPT1, FNTA, H3-3B, MDK, RPP21, OARD1, PRR13, UBAP2L, ESRRA, BRD9, TMBIM6, MTERF2, SLC2A11, VPS51, ATP5F1B, IRF3, DDX5, UQCC6, BUD23, SELENOP, STK25, ACTN4, ZDHHC16, EIF5A, TNIP1, ARK2N, DGKZ, FKBP2, PSMA6, PPA2, MCM5, EIF4G2, HSP90AA1, LDHB, RAP1B, TSTD1, STARD3, BZW1, UFD1, CAPNS1, MAP2K2, NOP53, IST1, EIF3B, DYNLL1, GUK1, CPT2, MIX23, HNRNPL, HSD17B4, TBL2, TMEM14C, STT3A, C1R, FDPS, ACLY, ODC1, EWSR1, ELP3, WDR1, TECR, B4GALT4, EBP, VAV1, RPS2, RPS3A, SURF4, RNF166, SARAF, ACTG1, CTSA, SLC38A2, MYD88, SHMT2, IRF5, NDUFA13, AKT2, RPS3, NPIPA1, CD63, NPC2, BNIP2, FTH1, TPM3, DPP3, UBA52, MAPKAPK3

Column: 2019_235424_BAUER_SUPPL_TABLES.xlsx-T4_Combined-SuppTable_9_Comboned_results_all_genes_found_to_be_significant_by_all_analysis_p-value_0_05_Union_and_intersection_of_the_different_tools
Genes (1117): TPT1, TSTD1, RBM4, FOXRED1, APEX1, FGF9, SLF1, RNF167, ULK3, CCDC85C, CPOX, SLC19A2, MED16, IFRD1, PLOD1, COBLL1, SLC20A1, HSH2D, MCTP2, APPL2, ROBO1, ARL6IP4, IL12RB2, CCT7, PEX12, TMUB1, FHL1, CD69, AMD1, MAP2K7, VPS35, MBOAT7, MRPL9, DPAGT1, UNC93B1, GLT8D1, COASY, MATR3, SLA, PHF20L1, DGKZ, DHX9, RHOH, LAT, YOD1, MIB2, GNB3, ACTN4, ADRB1, BCL2L1, ATP5F1A, NUDCD3, PSMB8, SYNE2, SHTN1, LITAF, USP7, PTPRC, SET, MICOS10, SSBP1, SLC14A1, NLGN1, SPNS1, UBA52, NDUFS4, TMED3, STARD3, TMEM14C, LARP4, VRK3, USP33, G6PD, XAF1, TXNDC11, CDKN1A, RPS15A, MED6, CC2D1A, EIF3A, CD9, PLPP5, PEX3, UBP1, STARD4, BNIP2, HSPH1, FBXO38, RBP7, CDC27, NDOR1, SHCBP1, MECP2, CYGB, RPS2, PLD3, RCE1, BSG, MKRN1, ZNF655, METTL17, PRKD2, ZNF256, RRS1, GUK1, FNTA, ZFAND1, FAM193A, CCNL2, GTF2IRD2B, BAG6, GABPA, MID1IP1, SPATA20, ICA1, ZNF615, CACNB1, DCAF17, MACROH2A1, HCST, KYAT1, CAPN1, PDCD6IP, PYCR1, HOMER3, CEPT1, MCAM, ZNF76, CCDC127, SLC7A7, RIOX2, ATRX, PTK2B, MPC1, SNRPN, CDCA3, GATAD2A, ACTB, NR4A1, CCDC91, CRBN, SOHLH2, DCAF8, PPP3CC, CSAD, EPN3, CYSTM1, SPAG16, VTA1, PDGFRL, RNF10, ACTR3, ERGIC3, CHTF18, PTDSS2, RPAP2, SLC2A11, ACTG1, PPME1, ZNF443, RAN, STRAP, RMP64, VDAC2, FRAT1, SRI, INTS10, APBB3, PSMG2, POLR2L, SNRPE, DLAT, GNAS, NACA, ESRRA, NAT9, NBEAL2, MYL12A, ZNF490, KXD1, NHLRC4, SLC3A2, TMEM41A, ELP3, BRD9, C1QA, RCN1, CAPNS1, SLC28A3, VEGFB, STK38L, GRID2, SPTAN1, TRMT1, CNTN5, DXO, ATOSA, ZNF497, KCNN2, MTHFD1L, COLQ, PTPN6, FAAP24, NDUFC2-KCTD14, TRIM44, AZGP1, SRRM5, HBS1L, PDCD2, NME1-NME2, SLC36A4, RPS3A, SFT2D1, USP24, TMBIM6, UBE2W, SLX1B, HERC2, BRD4, SKIC2, B9D1, VASH2, RPL3, SMARCA2, STRN3, ARPC4, FKBP11, NKIRAS2, SLC12A4, CTDNEP1, MACF1, P4HB, UQCC6, HNRNPC, HLA-DMA, RAB30, EREG, CALM2, NFE2L2, SH3D19, LDB1, GBA2, ACBD4, TMEM41B, ATP10B, FHIT, MRPS6, KPNB1, TCEANC2, SCO1, ANKHD1, FLACC1, PRDM15, TMEM178A, COMMD1, PKP4, TCEAL4, STXBP2, CDH23, TMX1, TUBA4A, LSM2, ZNF799, PALLD, TTLL4, INPP5K, ARK2N, SLC17A9, RRM2B, CTSA, LIN54, ZC3H11A, NUFIP2, KDM2B, CXXC5, DST, TMEM183A, NDUFV1, MNMIP1, SARAF, WARS1, UBB, MMP23B, ODC1, EML5, GTF2H4, SLC38A2, TRAPPC12, RHOBTB2, RGPD1, DPP7, PRR13, USP8, PSAP, PLA2G15, PRDM1, PIGQ, MALT1, MTMR10, STAT2, WDR19, MT-CO2, VPS29, COPZ1, BBS1, CCNA2, ERCC4, EMILIN1, NEB, HINT2, YAF2, MOGS, ASB14, CCDC88B, SYTL1, COG8, ARL6IP1, ZNF208, MPHOSPH9, NASP, GLS, TMEM51, CD2BP2, PABPC1, CFH, FAM13A, RBM4B, UEVLD, RPS10, DOLPP1, G0S2, IRF3, EEF1D, FCGRT, TNRC6A, B4GALT4, L3MBTL1, ATG5, HOXC6, FNBP4, SELENON, INTS6L, IFI44L, ATF6B, NFYC, PPIA, HERPUD1, GZMA, C8orf58, CLK3, IDH1, HNRNPA1, LRRC34, ADNP, LRRC25, CSNK2A1, MAP2K2, MAP3K6, RPL31, TNFAIP8, BRF1, SLC47A1, FBXW5, UQCC3, STUB1, TUFM, SEC23B, NIBAN1, IFITM2, DCDC2, RBM39, SAMSN1, OGA, SDHB, NRSN2, ATP2C1, SEPTIN6, P3H2, CYTH1, CAMTA2, IFITM1, DPEP1, POLR2I, NRDC, HSP90AA1, OARD1, EIF3H, ZNG1E, DRICH1, ZNF235, TMX3, CTDSP1, METTL8, ZNF234, POLR2E, TARDBP, RNF7, BUD23, PLK2, HNRNPH3, ST6GALNAC6, UQCC1, CFAP99, BDH1, TMEM52B, MBD6, SDHD, DPP3, SCHIP1, PPAN, PKHD1L1, NEMF, ZNF561, CXCL2, SLC67A2, HAX1, UBE2D3, UBAP2L, NPIPB5, VAV1, KCNK6, ASB8, CLDND1, OCIAD1, TMEM8B, PRF1, STARD7, AEBP1, RPL21, S100PBP, ADA2, ATXN2L, CDH17, CBFA2T3, ABTB1, SNRPD3, CREB3L2, BAZ2A, IMPDH2, RSRP1, FERRY3, CD55, CDC42BPB, ITFG2, CAST, DDR1, PGM3, TAB3, AP2S1, USP15, FMN1, CCDC144A, ITPRID2, EEF1A1, ZSWIM1, EIF4A2, NLRP11, UVSSA, TECR, SHOC2, CCT5, TEX19, C2orf15, VARS1, TXNRD1, KARS1, SNAPC5, RPL13, CCL4L2, TMEM205, RPS19, TOR1AIP1, MEF2C, LDHA, EIF3B, EI24, FCRL6, BCL2L2-PABPN1, TPP2, DDX47, RPS6KB2, PFDN5, NAF1, ODF2L, RTN3, MRPL30, RNF126, EYA1, TLE1, POLG, PABPC4, PIGT, SRSF6, USP22, STARD10, MAPKAPK3, CCP110, SLC4A5, SUN1, DDX39B, PNPO, SPSB3, RNASEK, SEC16B, CSNK1E, MIF, LIPT1, RPS4Y1, ABHD18, SNURF, LRSAM1, C8orf34, GSAP, APLP2, VPS51, CHD2, MX2, STT3A, AMZ2, CFAP61, ORAI2, TOP1, ZFAND6, NAA60, METTL5, GMIP, TWF1, YWHAZ, RBM23, ATG13, OST4, MAP1A, NOP9, TMEM109, CLASP2, TAS1R2, WDR59, RIDA, DRG2, VXN, DUSP22, ZNF576, PEAK1, GALNT14, CCND3, ANKFN1, SLC8A3, MPV17, CFHR3, IP6K2, C2orf68, RPL18, CIZ1, PDS5A, ZNF564, ZNF341, HDLBP, STIMATE-MUSTN1, GBP2, UBQLN1, UNC13C, TARBP1, MRPL23, TCF25, MICOS13, TUBB4B, IKBKG, TIMM8B, TAGLN, SF1, ACBD6, CCL3L3, OS9, FKBP2, CFAP44, SERBP1, KTN1, RAB2B, PSMD9, LOC102724594, NEDD4, A1BG, APOLD1, DOCK7, LRRC24, LY6G5B, CPTP, MRPL55, SSTR2, LEPROT, IQCJ, WNT5B, TMEM39A, U2AF1L4, COMMD3, STPG4, TRIM55, NUCKS1, PSME3IP1, ZNF30, ZNF792, FLI1, EIF2AK4, ZNF709, TMEM126A, GGCT, DHX38, IGFLR1, TCL1B, TNIP1, NGLY1, CTCF, RAB5IF, NOP53, TAF5, ENOSF1, DYNLL1, SETD5, FBL, SATL1, MAPK12, TMEM214, DIRAS1, IRF5, PPP5C, SRRM2, MLLT11, EML2, HMG20B, PCMTD1, CREBZF, PLCXD3, CPSF1, MTRFR, MAMLD1, PDLIM2, ACP3, LCAT, ADGRE3, HAGH, UFSP2, TOP6BL, ZNF250, SESN1, STIP1, RAP1B, C9orf78, TPM3, TAP1, UBA7, HOXC5, EIF3C, SMPD3, ATP5F1B, AKT2, ZNF133, NKG7, HDAC10, HLA-F, PET100, SYNJ2, HSPA9, PLXNC1, FKRP, SH3BP2, CA5B, PCP2, CD8A, ASAH1, TNXB, NFE2L1, EIF4G2, ERAP1, TMED7-TICAM2, PHF12, ZDHHC16, TMEM97, EIF5, MTERF2, DMAC2, MICA, NRIP2, ADHFE1, HOXC9, GIPR, NDUFS7, IST1, RASA1, FBXO17, ZNF555, SERTAD2, NT5E, RPL36A-HNRNPH2, HOXC10, BTN2A1, ACTL6A, HLA-DMB, ZRANB2, TMEM59, SORD, UFD1, IQCJ-SCHIP1, FEZ2, IFT38, ATP5MK, CS, BUB1, CAP1, PRMT1, ZDHHC11, ZC2HC1B, DLST, AGBL3, KCNN3, ANKRD29, CANX, NOL7, ARL1, DAZAP2, PRKAR1A, SLC35H1, ALDH4A1, HSP90B1, NID2, RNF115, SARS2, ATAD1, SP3, ALDOA, ODR4, SELENOP, MORF4L1, RPL23, S100A8, CHM, NPIPA1, UBXN4, ZNF550, ATP6V0D1, ARK2C, STAU2, CHSY1, PML, SURF1, BCL2L2, PEBP1, GPR108, ATXN1L, ILF3, CARMIL2, TAMM41, DNAJB9, RECQL, AGO1, FTH1, UQCR10, JUND, ACLY, LTB4R, SUGP1, STARD5, USP5, EXT2, ZNF385B, XBP1, CAPRIN2, PACSIN1, USH2A, IZUMO4, SAP25, CNOT2, CXCL8, RPUSD4, RPRD1A, GPS1, GGA3, TYW1, CITED2, DCTN1, STRIP1, ARID4B, OXA1L, MUC4, JKAMP, PRDX5, MCM5, GDAP1, IL1B, EIF5A, FSTL5, C8orf82, TINF2, APOBEC3G, ITGA8, TBL2, ISY1-RAB43, MAP7D1, M6PR, ORC4, STIM1, HRK, RDX, HOXC4, DDHD1, ARID1A, BRD2, CFL2, SHKBP1, CARD8, GAREM1, YY1AP1, ZNF428, RPL17-C18orf32, RBMXL1, TPRKB, SLC50A1, EIF3CL, BZW1, ECHDC2, NONO, C1R, TTC4, RNPS1, GPAT4, SHROOM3, HSD17B4, MORF4L2, CALM3, WAC, FMNL1, MROH8, ANKRD46, U2AF2, HSPBAP1, GDF7, CELF2, TRPV1, GGA2, ANO6, TSPAN3, CNDP2, ZNF706, S1PR5, GORASP1, PCNX2, MYEOV, CTF1, MAN2C1, CCPG1, KLF2, REXO2, THG1L, C1QBP, ST3GAL1, PIGN, IRF4, CFI, PNKP, RRAGC, IER3, ISY1, PHGDH, MYD88, NECTIN1, KIAA0930, YARS1, ZNF343, CCDC22, HSF4, MFN1, GPR132, FDPS, NDUFA13, ABR, TACC3, GLB1, SLC38A6, GIMAP2, RNF166, LCN12, MAP1B, SEPTIN8, ALDH3A2, TCEA2, NSRP1, MTUS2, GIGYF2, STK25, LTV1, SOX8, LDHB, JMJD4, RPS7, MZB1, C7orf25, RPP21, SHMT2, GAB1, NECAB3, TMC8, RASL11B, ADORA2A, MIF4GD, RPL17, OAZ3, VOPP1, TNFAIP2, ALG1, RAB43, PIGF, GK5, PPIE, BLOC1S1, CNPY2, COG1, TEX264, LAPTM4A, ATP2A3, MED15, PSMA6, C2orf92, WDR11, TM2D1, ERLIN2, MZT2B, RTKN, RPL4, RPS3, TMCC1, MCF2, IRAG2, NABP2, MAN2A2, MTSS1, EIF4G1, COX5A, LTB4R2, GMFG, GABRA2, CCNL1, H3-3B, SELENOT, RPL15, CPSF7, TPH1, DVL2, FGF14, SLC37A3, GTF2A2, LONP2, SIRPA, NSMAF, ZNF880, SIRAL2, ZBED5, FXYD5, SGK2, EXOSC10, SLC2A12, RNF4, AUH, COQ8A, GCDH, MCFD2, CFAP410, APOBEC2, TSC22D2, MEI1, DPH5, HMGN1, HPSE, FYRD1, SNRPC, MDK, CXorf65, GSE1, FAF2, HSPD1, VARS2, RAB17, DNAJC14, NPC2, GARNL3, SLC5A3, ARHGDIB, ZNF174, PSME2, ZNF506, SLC66A3, SPIRE2, NPIPB15, RPL32, TUBGCP6, NDUFS8, GRINA, SP140L, SNX11, ACADVL, RNH1, RPP30, DDX5, PTPRE, SULT1A1, CFAP54, ZNF331, PIF1, METTL6, ATP5F1D, FAM111A, TMEM120B, ERVMER34-1, NAV2, GOLIM4, MIX23, GARIN2, HLA-DRB1, OXLD1, NOVA1, KCTD2, EBP, NELFB, EWSR1, PROM2, PPP1R2, ISOC2, MCF2L, ABCC5, BCAS2, PPA2, GTF3C1, EIF4A3, KCNH7, ABCA7, MYC, HSPA8, ETV6, COX7A2, NUP98, INTS11, IFFO2, SLC38A5, SPRED2, CD63, JAKMIP3, PHACTR2, UBFD1, XCL1, MRPL40, SYNE1, PCMT1, PAN2, RIGI, SPDYE3, SCPEP1, NOL10, ZFP62, SLC16A3, MRPL42, PABPN1, CLPTM1L, RACK1, TTC3, MAP3K19, PTOV1, DENND3, MMP25, HNRNPL, ARHGAP5, SLC25A3, CSNK1G3, MOCS1, GANAB, KLRK1, RPL10, HNRNPK, AKNA, TCIRG1, HMCES, WDR1, EARS2, FRAS1, SNRNP70, STX16, GABRB2, CSNK2B, PRPF3, OGG1, SOD2, WASHC4, TLE5, NEDD9, WDR64, FKBP14, MYO15B, TXNDC17, SPMIP3, DLC1, RPE, GPATCH2L, SALL2, AKAP8L, SHPK, CPT2, CCDC32, SURF4, CLK1, ITGA2, RFLNA, TMC6, ZBTB38, SCAMP2, SUSD4, RAX2, DAAM2, CLASRP, HMG20A, COL19A1

Column: 2019_235424_BAUER_SUPPL_TABLES.xlsx-T5_Leafcutter_AS-Unnamed_6
Genes (906): UBE4A, ZNF3, FCRL5, TELO2, UBE2Q2, USP42, VPS13A, VARS2, IFI35, AP2S1, MCM3AP, DAP3, DNAJC10, C2orf68, WRAP73, HEATR3, INPP5K, WWC3, FAM120A, DLG1, HNRNPC, TSTD3P, ANKRD11, GGNBP2, GOPC, FGD4, CNN2, WDR75, MADD, SLC26A6, ASCC2, CCDC88B, DYNLL1, NAP1L4, CDK5RAP3, FCRL1, CHD7, ITGB1BP1, TRIM26, ST8SIA4, NUDC, LRPPRC, RCBTB2, CDV3, ULK3, UBE2Q1, BDP1, ELOC, FTSJ1, SYVN1, SYNE2, CD1D, CERK, GNAS, MINDY1, TYK2, CEP135, SCARB2, MARK3, ADD3, UQCRC1, PIAS2, HSH2D, SCAMP5, VCF1, KANSL2, NFYB, ZDHHC14, DNAJC1, ST6GAL1, MPND, ARHGEF12, STAU1, CAST, IL6ST, TNK2, EPRS1, TJAP1, PPFIA1, MAN2A2, GPAT4, SPATS2, RPL9, HUWE1, CAPRIN1, ZFP64, MYL12A, SUPV3L1, SRI, CARD8, SPRED2, NDUFB2, MXD4, SYNCRIP, MAEA, UXS1, CHTF18, IFRD1, SYNGR2, IMPDH1, JOSD1, NDUFAF6, TSEN15, DERL3, UBE2B, SART3, RPRD1A, IARS1, CCDC88C, VILL, RALY, SRRM2, POLRMT, BTN3A1, ZCCHC7, PFDN5, FPGS, ADIPOR1, GSAP, MAN2A1, WASHC4, MBTPS1, EIF4A2, C1GALT1, DCAF16, PPOX, PLAA, CCDC32, DDX3X, COASY, PARP15, PPP2R5A, EPS15L1, CUL5, MAPK14, PBXIP1, FBXW2, FKBP14, NONO, SSBP3, ZEB1, EMSY, MROH1, ECHDC2, PRDM2, AKNA, MRPS5, STRBP, DDX6, NEU1, NDUFS6, FUT8, ANKRD13A, KMT2D, UBP1, NGLY1, NDRG3, KMT5A, C3orf38, SUN1, GSDMB, OAS1, HSF4, ACYP2, SLC31A2, UFM1, DLST, RIC1, TMX3, TTC8, FIP1L1, RAB10, TYMP, WIPI1, ZBED5, MMUT, KMO, PNKP, PPP6R2, CUL1, UBQLN1, RABGGTB, ZDHHC6, SH3YL1, TMEM143, BTN2A1, SLC38A10, MRPL23, ODR4, RBM18, RCN2, FASTKD4, U2AF2, ADGRE5, SNW1, RABEP1, TAF2, PLD3, PICALM, CABIN1, ARF4, PTPN7, ORAI2, HAX1, CYB561, RBM10, TTI1, RGL3, UCHL5, GBF1, PPP6R1, RAPGEF2, CASP8, TRMU, MACF1, USP15, MYLIP, OPTN, PRKRA, SIN3B, ARIH1, CPSF7, DOK3, RBM5, GUK1, TMEM39A, TIMM8B, IQCB1, NARS1, PPP4R3B, JMJD1C, ANAPC7, CHCHD7, TFAM, TMEM52B, OS9, FBXW7, MZB1, ATP2C1, PSMB3, SMG7, CSNK1D, SUPT20H, RNF123, PISD, SUCO, CNOT1, TRAPPC14, ZNF280D, ATP5PO, TMEM230, VARS1, ATP2A3, RECQL, NNT, EEF1D, GPR108, ZKSCAN8, ZC3H7A, TASOR, FIZ1, RRBP1, EIF2AK3, CDC27, RTN3, CENPX, RAD9A, RPS6KB2, CADM1, PCBP2, DCP2, VPS41, DLGAP4, HSPBP1, UNK, RPS27A, TTLL7, SLC3A2, TM2D1, ATRIP, SLC71A1, SUPT5H, SPOPL, GORASP1, TXNDC11, DENND1B, TRABD, HAPSTR1, SREK1, SENP2, NET1, PRPF3, LRBA, TLK2, ADAM15, KIF19, LSP1, EI24, SNRNP70, ATOSA, PIKFYVE, TTC14, DENND1C, WASHC3, ITPRID2, CERT1, TUT4, WAC, P2RX4, RAD17, UNC93B1, ICE1, MDFIC, SAFB2, GPX1, NUDT22, USP47, ZNF821, SEPTIN7, FHIP1B, CCDC163, SEC31A, JADE2, ANKLE2, DDX56, GOLIM4, UBA5, NDUFV1, NFE2L1, ACTR3, FAM111A, GALNT2, LRP10, LYRM1, DST, HEXA, SUCLG1, SEPTIN6, SMARCA5, CUL9, HSDL2, ZMYND11, ZC3H14, CCNL2, BRMS1, DAPK1, RBM41, THOC5, SHLD2, UBXN4, MALT1, STX4, UCP2, CPSF1, MZF1, ENOX2, HLTF, CASP10, XPNPEP1, ALKBH3, SRSF11, THOC1, PLCG1, MED17, FGFR1OP2, KDM5C, DNAJA1, YJU2B, EML3, INPPL1, RHOQ, ARHGEF9, MTCH1, ZFPL1, EDC3, FBXO16, UXT, NFYC, PHB2, SLC35H1, ATG16L2, GGT7, ATP5F1A, ITFG1, TERF1, RPE, PSPC1, ILF3, APLP2, SCYL2, HEMK1, HID1, ZMYM2, YME1L1, IKZF1, DEDD2, KAT2B, ATP6V0E1, CDC5L, LRRK1, HSPH1, ATP5PF, POLR2D, PHF21A, BCL2L1, ACTL6A, COPB2, TOR1AIP2, INTS1, PPCDC, MIB2, UBA7, RPL24, UGP2, UFL1, SLC7A7, UBE3B, POU2AF1, MRPL4, EAPP, DNPEP, ALDH1L2, DVL2, ANKRD13C, GPX7, STARD3, CPEB4, KIAA0319L, SRSF4, ERBIN, UBL7, ZZZ3, HLA-F, PPFIBP2, BOD1L1, HYI, E2F4, SLC25A13, ARHGEF2, GDE1, KMT2E, SERBP1, STRN3, TMEM214, TNIP1, AMPD1, MEF2C, DRAM2, TMCC1, SLC36A4, ZFP62, KDM7A, NABP1, NUP98, SCAMP2, CAPN2, CREBZF, PDK1, SPCS2, WASHC2C, CYTH1, ATG7, FYRD1, TMEM161B, PPM1G, SLC66A3, TESK2, ZNF561, FHIP2B, MAP3K1, ARHGEF6, NT5DC2, COX20, HERC3, HINT2, ZDHHC16, GNPTG, WDR26, SMARCAD1, COPS2, FMNL1, TAF11, ATP2A2, NUDCD3, PRRC2C, EDEM2, PPIL4, ZNF91, APBB3, ENO3, BRD9, RPN2, ELL2, LY9, ZNF189, RPL8, SRM, NRDC, FBH1, SLC33A1, PPP1R3E, PLSCR1, GALNT11, C6orf62, IDUA, SFPQ, ANXA6, NSD1, PRKD3, EMC3, SLC27A3, CD151, DUSP22, EIF2AK4, NXPE4, PTCD3, HNRNPA2B1, GAK, DEF8, NAF1, ANKRD10, EIF3M, DDX24, NAT9, SEL1L, SNRPC, MIA3, RASAL3, RNF19A, EXOC1, PPARD, FBXO38, DBT, RHBDD1, RETREG2, MSL1, DGCR8, RASGRP3, SRSF7, SGSM2, LYPD6B, EXD2, PAWR, SKIC2, DNM2, PPP3CB, RSRC2, MX2, C2orf76, ATRX, DHRS13, PARP2, SERPINE2, COPS7B, FICD, NOP16, IPO7, HSPD1, RYK, TPR, UBR3, HERPUD1, FBXO33, NKTR, NCOA3, GGA3, RAB4A, NBPF15, SEC31B, ABCF2, JMY, TAB3, CCDC88A, RGCC, EIF2S3, TACC1, NQO2, KDM2A, TMEM131, ELOB, CNIH4, MED13L, NASP, GBA2, DBF4, DRG2, FMR1, TAF15, PHIP, ASPSCR1, AGAP6, FAHD2B, ATAD1, TMEM126A, NUP205, CLCC1, TMEM218, MBNL2, BCOR, AKAP9, ZCCHC10, EZR, ITGA4, BIRC6, PPP3CC, PLRG1, STK38L, BAG6, DIABLO, KTN1, GLOD4, STYXL1, ZNHIT1, SHKBP1, ELP2, TMEM177, NEK7, ELK3, ARHGAP4, FAM3C, EIF5A, GBP3, RDX, CAMTA2, ERGIC3, UBXN2A, YTHDF3, SH3BP1, CYLD, FOXRED1, CC2D1A, UBE2E3, CD180, DENND3, MED6, SPIN1, OSTF1, MAN1C1, MAN2C1, INSIG1, LPIN1, RHOT1, MRPL9, FNDC3A, MBD1, HSPA9, MANBA, TANK, HDLBP, ATP5F1B, LAMA5, LDLR, CDK14, PTBP1, XKR6, UBE2D2, ARMCX5-GPRASP2, SCFD1, MAP2K7, TOGARAM1, AMMECR1L, DDX11, CLINT1, ATG9A, CCDC66, HYCC1, PRKDC, API5, ZC3H4, METTL5, MPC1, PCNX1, OXA1L, CAPZA1, TNKS2, VPS51, CCNL1, COG1, HNRNPL, PIN4, CELF1, YTHDC1, DUSP12, NEO1, GLS, COBLL1, PPP1R21, DCAF13, NSMCE4A, ATP8B2, TUBGCP6, GOLGA4, ATP5MJ, PER1, RBM39, TSC22D2, UVSSA, CTHRC1, YES1, CEACAM21, FRA10AC1, PPM1M, SETDB1, TOP1, VRK2, PLXNA3, SLTM, TTC3, ARID4B, ZDHHC18, NADSYN1, NIPBL, PIGH, MED31, SLFN11, ZFAND6, SEC14L1, FIG4, FBXO31, SPG7, IVD, SH3GLB2, RGL2, UCKL1, TBC1D9, TSLIG3A, ANAPC2, TAP1, EIF3B, YARS1, GNA13, RNPEPL1, ABHD18, FNBP4, PTK2B, PARP6, MTA1, CBY1, TAMM41, SPTLC1, IRAG2, RHOT2, RPL27A, INTS14, AIRIM, APOL2, CTNNB1, COPG1, MOB1A, COX4I1, LAMC1, KLHDC10, FBXW5, CSNK1E, MAN1A1, ZC3H11A, DPY19L3, CELF2, CTC1, SUOX, ERCC3, S100PBP, ENOSF1, DDX3Y, TUBG1, MSN, PHF12, KANSL3, TPM3, DPH5, INTS6L, SLC67A2, C2orf92, SBNO1, KRABD4, TPP2, RAP1GAP2, HP1BP3, KLHDC1, TRPC4AP, WARS1, CSNK1G3, PRPF38A, RAB5C, KCNN3, ZMYM4, CUL7, NIBAN1, RPL32, GTF2I, BAZ1B, SETD3, GOLGB1, FAM204A, USP10, SLC35A2, TMEM63A, PHF20L1, UBE2H, MMS19, NR1D2, SON, DNM1L, BDH1, ZC3HAV1, DMXL1, AKAP8L, TOP2B, TAF5L, ZNF276, TUT7, D2HGDH, RNF2, PKHD1L1, CNTRL, GGA2, TSR3, SUMF1, ABHD3, SLC17A5, ARMCX6, RNF166, MAP3K7, MEI1, TIMM44, ATG13, IZUMO4, UBE2Z, RAB30, RUBCN, CLASRP, HYOU1, LRCH4, B4GALT7, RABGAP1, UIMC1, RNF38, MRPS11, SGF29, CNDP2, TRMT13, SEMA4A, MICAL1, SFT2D1, SLC35B3, TXNRD2, ACTR5, SLC39A8, ANGEL2, FBXW4, NAGK, AKT2, UBA1, ARHGEF1, ASB8, RWDD4, CEP95, FNDC3B, CDK16, TMEM42, CLDND1, PML, MAFK, SCAF8, ZNF76, OSBPL10, TCP1, PRPF38B, SENP6, CXXC1, GNE, ATXN2L, RPL10, ATF7IP, GCC2, MTOR, POLG, CLK2, POU6F1, PRRC2A, MECP2, AHCTF1, USP38, TAF1C, FDPS, IL16, SAP30L, PPP2CA, ZNF706, CAPN7, FASTK, GLYR1, NRG3, UGGT1, PTPA, ZFYVE27, GNB1, STIM1, COPA, PIAS3, FAM107B, ZBTB38, VEZT, PDCD2, TCIRG1, TMEM14C
